Gene lists read by software from the paper's tables and supplementary files (Rummagene). Names were converted to human gene symbols, whatever the organism studied; row order is not kept.

Genes (15): AKT1 AR CASP3 CCND1 EGFR ESR1 FOS IL6 JUN MAPK1 MAPK14 MYC RELA STAT3 VEGFA
Column: medi-102-e34341.nxml--Name
Caption: into Cytoscape software to draw a PPI network diagram (Fig. 6A) which consists of 1**2**  Specific information of the 15 key target genesAKT1MYCIL6STAT3JUNCCND1MAPK1EGFRVEGFACASP3ARMAPK14RELAESR1FOS

Paper: PMC10662881
